Paper: PMC11137026
Source: Rummagene, which extracts columns of genes from supplementary tables. Genes are given as human symbols even where the study used another organism, and not in the table's order.

Column: 41598_2024_62836_MOESM1_ESM.xlsx-Table_S1-Table_S1_Endoplasmic_reticulum_stress_related_genes
Genes (243): ABCA7 ABL1 AGR2 AIFM1 ALOX15 ALOX5 AMFR ANKS4B ANKZF1 APAF1 AQP11 ATF3 ATF4 ATF6 ATF6B ATG10 ATP2A1 ATP2A2 ATP2A3 ATXN3 AUP1 BAG6 BAK1 BAX BBC3 BCAP31 BCL2 BCL2L1 BCL2L11 BFAR BHLHA15 BOK BRSK2 CALR CALR3 CANX CASP4 CAV1 CCDC47 CCND1 CDK5RAP3 CEBPB CFTR CHAC1 CLGN CLU COPS5 CREB3 CREB3L1 CREB3L2 CREB3L3 CREB3L4 CTH CXCL8 DAB2IP DDIT3 DDRGK1 DDX3X DERL1 DERL2 DERL3 DNAJB12 DNAJB14 DNAJB2 DNAJB9 DNAJC10 DNAJC18 DNAJC3 EDEM1 EDEM2 EDEM3 EIF2AK2 EIF2AK3 EIF2AK4 EIF2B5 EIF2S1 EIF4G1 ELAVL4 EP300 ERLEC1 ERLIN1 ERLIN2 ERMP1 ERN1 ERN2 ERP27 ERP29 ERP44 FAF1 FAF2 FAM8A1 FBXO17 FBXO2 FBXO27 FBXO44 FBXO6 FCGR2B FGF21 FICD FLOT1 FOXRED2 GET4 GORASP2 GRINA GSK3B HERPUD1 HERPUD2 HM13 HSP90B1 HSPA1A HSPA5 HYOU1 ITPR1 JKAMP JUN LPCAT3 LRRK2 MAGEA3 MAN1A1 MAN1B1 MANF MAP3K5 MBTPS1 MBTPS2 NCCRP1 NCK1 NCK2 NFE2L2 NGLY1 NHLRC1 NPLOC4 NR1H2 NR1H3 NRBF2 NUPR1 OPA1 OS9 P4HB PARK7 PARP16 PDIA2 PDIA3 PDIA4 PDX1 PIGBOS1 PIK3R1 PIK3R2 PLA2G6 PMAIP1 PML PPP1R15A PPP1R15B PPP2CB PSMC6 PTPN1 PTPN2 QRICH1 RASGRF1 RASGRF2 RCN3 RHBDD1 RHBDD2 RNF103 RNF121 RNF139 RNF175 RNF183 RNF185 RNF186 RNF5 RNFT1 RNFT2 SCAMP5 SDF2L1 SEC16A SEC61B SEL1L SEL1L2 SERINC3 SERP1 SERP2 SESN2 SGTA SGTB SIRT1 SRPX STC2 STT3B STUB1 SVIP SYVN1 TBL2 THBS1 THBS4 TMBIM6 TMCO1 TMED2 TMEM117 TMEM129 TMEM259 TMEM33 TMEM67 TMTC3 TMTC4 TMUB1 TMUB2 TMX1 TNFRSF10B TOR1A TP53 TRAF2 TRIB3 TRIM13 TRIM25 TTC23L TXNDC12 UBA5 UBAC2 UBE2G2 UBE2J1 UBE2J2 UBE4A UBE4B UBQLN1 UBQLN2 UBXN1 UBXN10 UBXN4 UBXN6 UBXN8 UFC1 UFL1 UFM1 UGGT1 UGGT2 USP13 USP14 USP19 USP25 VAPB VCP WFS1 YOD1
